Paper: PMC6428685 (part 5 of 6)
Source: Rummagene, which extracts columns of genes from supplementary tables. Genes are given as human symbols even where the study used another organism, and not in the table's order.

Column: NIHMS1003476-supplement-Data_S2.xlsx-mSMC_vs_imSMC-GENE_NAME_1
Caption: RGS5, MCAM, and CD248 with no or minimal upregulation of SMC genes (Figure 3E; **Data S2**)
Genes (1096): HSD17B6, NAB2, TGFB3, TGDS, BCL10, NRP1, PTPRF, CTPS1, TRIQK, LSS, ADM2, KIF20A, HSPB3, ZNF367, NCAPG, IGFBP2, BAG2, ANXA3, BLVRB, DCN, AFAP1L2, KAT8, VTN, GYPC, THBS2, SLC23A2, ELMO2, PPL, ENC1, ARHGAP18, RGS1, PLAT, AEBP1, ABT1, JPH2, BZW2, IFT122, SERPINF1, ZNF521, CAMKMT, NPTXR, ZFHX3, TBC1D1, PITPNM3, PIP4K2A, METTL23, MYH11, CSRNP1, FPR3, AMIGO2, ADD3, TRO, IL1R1, KIAA0930, CLU, SPRY2, ADAMTS19, ZNF404, PTGDS, ACHE, MRAS, IFNGR2, PTX3, MCM8, SYF2, GRIA1, MICAL3, PABPN1, PMP22, HIF3A, TMEM100, NTM, GLT8D2, CNN1, IL32, CITED2, TSEN2, MDK, SNCAIP, BTG1, ZNF16, TXNDC5, NOA1, ANKRD1, UTP25, TTC28, CLN5, LDAF1, GPC1, HSD17B11, TRIM35, ADAMTS15, HS3ST3A1, ICAM5, MKI67, RBMX, MTCL1, SURF4, TPD52, DUSP4, MPC2, SERPINE2, H3-3A, FAM135A, TMEM119, AKR1C2, TM7SF2, SLC1A3, BCKDHB, IFITM2, MEGF6, LOX, OCIAD1, INTS10, TCF3, ANKH, TMPO, FMNL1, TIPE3, GSTM3, ELK3, PTGER2, ELOVL2, SEPTIN6, ALKAL1, CCDC69, ABCA5, GDF6, SPRY4, PCBP3, PDZD2, CAV1, MSMO1, RASL11A, SECISBP2, INTU, KBTBD3, HSD3B7, PDE11A, SSC5D, EGR1, MCFD2, NR2F1, HBEGF, MMP2, APLP2, SLC44A1, KLHL18, MYO10, CLSPN, SFMBT2, GALM, IGFBP6, COL16A1, CCN2, FAM219A, ZFHX4, SPEG, IRAG1, HMGB3, RAB3B, BCO2, STARD13, USPL1, ACTG2, S1PR3, P3H1, STOX1, CD1D, ATMIN, GRIK2, RPP25, LUM, DRAM1, BCL2L13, FABP4, SLC2A5, RFC4, TGFBR2, EPS8L2, CMKLR2, TEK, TTC7A, SORBS1, SLC2A10, LIAS, ALOX5AP, PPWD1, ART3, HDAC9, ITPK1, APLP1, RAB27B, ARVCF, FBLN2, TPM2, L1CAM, PLK1, NUBPL, EGF, TMBIM4, IVNS1ABP, AMN1, TAGLN, RNF121, PRPS1, IDI2, STIM1, ATP2B4, PDK4, HOXC8, UNG, ANGPT2, PDE1A, CCBE1, BRCA1, VCAM1, UVSSA, MYRF, SYNPO2L, PCDHAC2, CENPF, PDGFRA, NHSL1, PABPC4L, PITPNM2, TLE1, TBX2, SLC39A6, POSTN, TACC3, FMN1, FOXRED1, PLSCR4, CNN3, AMMECR1, KHDRBS1, RPL22, SLC38A1, MTUS1, OXTR, GGT5, TUBA1C, SSTR1, ADAM33, MYL9, ANAPC15, UBASH3B, PAMR1, RGS5, PLCD3, PLEKHG2, NCAPD2, CETN3, TMEM69, CPA4, NFE2L3, TPPP, USP54, TNFAIP3, B3GALT2, DES, H2AC6, RELB, DPYSL3, WFDC1, UNK, CLDN1, OTULINL, GNB5, CCDC80, NDUFA12, KLF4, STC1, SLC6A9, MXRA5, THRB, VANGL1, ITM2B, RBM22, GUCY1A2, PCDH10, PPIL3, CXCL1, C4A, NTF3, RASA3, EZR, STXBP2, EPHA2, EHMT2, DENND3, KCTD15, PHC2, ID2, LTV1, KRT8, C5, ENTPD1, KLHL29, OTUD1, SOCS2, SSR4, IFI6, MAP4K3, TACC2, ETV1, BEX4, IL18R1, RPS6KA2, SLC2A12, PDCD1LG2, DNAJA4, ADAMTS16, NPC1, PHLDA1, PLEC, SYTL4, ANK3, FADS3, PPP2R2B, ARL6IP6, ITGA7, TLR4, GSDME, BMPER, ZSCAN2, SRC, CCDC85C, LTBP4, TNFSF4, SACK1D, ARHGAP6, PSAT1, RASSF7, IFT88, SERTAD4, CA12, GULP1, TBPL1, FIBIN, RPL15, BBS10, OSTC, SFRP1, PRSS35, HTR2B, FKBP5, NEDD9, FNTA, ABHD5, TRIM63, PCYOX1L, CEACAM1, RAB23, PEG10, KAT2A, ABCD2, KCNK6, NCS1, TYRP1, SEMA7A, COPS8, ZMAT3, ACER2, MATCAP2, RBMS3, GPX8, TTLL6, TRDMT1, SVEP1, AVEN, TMEM39A, IGF1, DNMBP, CAP2, ACSS1, C1GALT1C1, CYC1, AGTPBP1, FAM89A, SNX5, DYRK2, APCDD1, UBALD2, PRRG1, PLPP3, CASP4, TSPAN18, IRS2, CTDSP1, BUB1, TEX261, EXOSC3, SLC25A5, S1PR5, SLC4A3, CD24, EFEMP1, PDP1, DDOST, LRP8, VCAN, SLC38A4, TEF, PDGFD, UGP2, RANBP3L, UXS1, TEX2, SLC6A17, FLNA, THSD7A, FASN, SEMA6D, TMCO4, PEDS1, TMEM141, HMG20A, CDK1, RFTN1, SPTLC3, CELF2, SMTN, PPIC, PDIA4, ALDH1A1, FOSL2, ZNF395, TMEM47, AHNAK2, FRZB, RUVBL1, KBTBD8, DEPDC1, DLG3, CIB2, TNFSF15, NDST1, TENT5A, PCDH9, CDKN1A, ATRNL1, SWAP70, ATP8B1, OSBPL1A, CWF19L1, MEDAG, SYNC, SLA, YPEL4, MET, ATP1B1, TYMS, C1QBP, CSGALNACT1, F2R, TPST2, LRRC8C, OPN3, HSPB7, GALNT5, PKIG, ULK1, EHD3, JADE1, SPRY1, PACSIN3, ICAM1, MCM7, ZC3H12B, H2BC21, UTP3, NCAM1, DSC3, CES3, SLC2A13, LOXL4, CREB3L2, RPS25, PPP1R3G, VASH1, TNNT1, DDAH1, ANXA8, TENM2, KITLG, PIK3CG, FSTL3, PXYLP1, SPAG5, RPL26, F3, CYRIA, UBA7, ACOT1, NALF1, GALNT11, NOL3, ALDH1B1, HAVCR2, ATP7B, JAM2, TTPAL, IL1RAP, DLG4, ELSPBP1, OPHN1, MSANTD2, MAF, RFX2, LDLR, MAGI1, FLVCR2, TRIM58, BMP4, TIMP4, NOP53, GPR39, CGNL1, SLC39A11, CABYR, MAPKAPK5, OSBPL10, FABP3, BMP6, ELP2, PTPRA, TMEM192, PDZRN3, NCDN, TRPA1, CCN4, KIF1C, PDGFA, GDNF, LIFR, COBLL1, TTLL7, TTC38, UBE2D3, MELTF, ADAMTS7, SMAD7, MT2A, HSD17B2, ID1, STK38, MAP3K4, SLC25A10, DRAM2, CCDC81, CXCL8, NCAM2, RASSF2, SCNN1A, INTS9, NYNRIN, PLPP4, PID1, BIRC5, DNAJB11, NEFM, TNFSF10, AVPI1, SAMD11, TGM2, PSG4, ANXA2, TM9SF2, CDH13, ANGPTL4, NDRG1, CDH11, TSPAN31, COL12A1, PLK3, RNPC3, ILF3, SNTB1, DET1, ZNF706, PRLR, PLEKHA7, CCND1, RUNX2, TSPAN15, ATP8B4, IRS1, IGFBP3, TPD52L1, SULF1, CLASRP, SELENOP, H1-2, SHC3, FHL1, TMEM243, CDCA7L, UCHL1, AFAP1L1, L3HYPDH, RGS2, GDF11, ZNF175, MLLT11, P4HA1, FBXO41, ZWILCH, BDNF, SPIRE2, LDB2, GEM, STK26, FZD7, FGF1, USP3, IL4R, SPTBN2, FBLN5, RIN2, EPS8, MARVELD2, C1QTNF1, CNNM2, RHOU, GALNT18, ZNF880, GBE1, GREM1, ETV5, APBB2, HACD1, LPIN2, THBS1, DSTN, APH1A, TP53I3, COL1A1, KYAT3, AKR1C3, AQP3, GPX3, LSM12, CHIC2, OARD1, ITGA6, IL6R, ADARB1, RNF138, MCM3, SGK1, PLEKHO1, TMEM60, CNTNAP1, WNT2B, MANBA, FOXC1, EMILIN3, DKK3, MMP24, NR5A2, AHRR, BCL7A, KAZALD1, HBD, F2RL2, FGFBP3, DISP1, STK17B, PRKCA, MTCL2, PDIA3, CDH2, NETO2, NPAS2, RSL24D1, MIS18BP1, SNTA1, ARL4D, RRM2, INHBB, TOB1, MAGEH1, NFE2L2, KLHL30, GAREM1, TUBB2A, TXNIP, TNNT2, CD200, PPP1R12B, WDR54, MGLL, ELP1, H2BC12, CHI3L1, SLC16A5, SOD3, PSPH, RPL14, HSPB8, LAMA3, WDR72, TNFRSF21, CPSF4, SPSB1, HSPA14, ADORA1, LRRC32, IL6, EFNB1, MKX, SLC37A2, CSPG4, ARHGAP10, PDE4D, SEMA3C, MFHAS1, FJX1, DUSP6, FSCN1, AGAP4, ANKRD18B, COX18, PTPRQ, CTSC, ZNF680, NDST2, FAM124A, CARD10, LPAR1, AP4M1, PHACTR4, ADSS1, LRRC2, TMTC1, ISCU, SNRPD1, NUDCD2, NFKBIA, KIF22, NDC80, KLF15, SEMA4C, TNC, CAMK2N1, VAMP2, MCAM, ANO4, NUAK1, ITGA2, TUFT1, SCAMP4, ERV3-1, LMCD1, HMGA2, TPCN1, MRPL1, SCO1, PEA15, CPT1A, GPC6, DAGLB, MAPK14, TOP3B, RCC1, THBS3, NPNT, CAPZB, DACH1, PTPRH, LIF, SLC22A5, FSTL1, POLR1F, HSPB6, EEIG1, HNRNPC, OSGEPL1, LEO1, MCM5, SLC2A1, TWIST1, ACP1, EEF1B2, NREP, DCLK2, BTBD3, MED17, FHL2, PDK1, PRAF2, TSPOAP1, ARHGAP1, ANKRD13A, CALB2, ATF3, CREB5, ITGB5, GLI3, TMCC3, CORIN, ADI1, RAVER2, C1QTNF7, DMPK, MBNL3, TNS2, ANKRD52, PCDHB5, DYSF, KLF13, CHEK2, TMEM178B, TMEM9B, SETD6, BHLHE41, TNS1, TUBA4A, G0S2, PLXNC1, ZBTB47, AGPAT4, ITGA8, DPY19L3, SEMA3E, STMN2, FIP1L1, PXMP4, SQLE, MFAP2, IGF2, GAS7, SERPINB9, GCSH, SPINT2, PDGFC, CDKL2, LPAR6, NNAT, ABHD4, RGS4, ITGA3, ROM1, ADPGK, SRPX2, FLNC, ACTA2, DAAM2, RAB30, BST1, DPYSL2, OLFML2A, BNC1, CCNL2, LINGO2, DGKA, TNFAIP8, NASP, NUSAP1, DNAJC22, TP53INP2, GDPD5, BAIAP2L1, BTG2, CRYAB, LIPG, RCHY1, ING5, DIO2, CNTN3, KLF9, CRISPLD2, SERAC1, PXK, CISD2, TNFSF18, PDE7B, RPRD1B, MOXD1, MEST, KIAA0513, CAV2, CXCL6, CSGALNACT2, SYTL5, LXN, CCDC25, MGP, CASZ1, MMP14, PARM1, FBXO32, ALDH1A3, MYOCD, MX1, LNX1, CLDN11, SIK1, SLC7A7, AKR1C1, CYTH1, PLXNB3, DTNA, NT5E, PLN, IFI30, MED26, CEP95, TYRO3, TRAF3, WDR36, SMIM3, CCDC71, DMD, SPRED2, NEO1, CNTN4, YRDC, LAMA5, HAPLN3, CSRP2, MAP3K1, GDAP1, TSPAN6, ORAI3, COL8A1, PRKAA2, CCDC59, A2M, DIAPH3, RIN3, COL6A3, LMNB1, TMEM87A, COX8A, PAN2, MEN1, ZNF254, ZNF766, TRMT2A, SLC16A12, PIGB, ERRFI1, SALL1, COLEC10, FLRT2, EGR2, ALS2CL, CARD16, TPT1, KLHL38, NAMPT, STARD3NL, MMD, EIF1AY, PRUNE2, PDE9A, MYH9, WDR19, PRC1, DLGAP5, CSRP1, HNRNPA1, TMCC2, GNG2, ARRDC4, KRT80, PLCB4, SLC39A8, LTBP2, PRR16, GCH1, NABP1, GPNMB, CYP27A1, MAML3, ALDH7A1, PRPF40B, GSE1, PTGES, PIM3, PLBD2, BDKRB2, CFI, LDLRAD3, PYGL, EEPD1, PRAG1, KLHL25, ZNF506, TOP2A, PER2, TUBB6, MBP, RHBDD2, IGFBP4, PODN, TGIF1, ZNF503, DNAAF4, TFPI, CD274, ARID5A, TRIB1, SYNPO2, SORBS2, EMP1, KCNN2, NXN, TGFB2, LMNA, BTF3, MAP6, ADA, GAREM2, ST3GAL5, GATA2, EIF2AK1, FKBP7, SCG2, MST1, COTL1, EVI2A, PAPPA, TBC1D4, RPL6, ACOT2, MAMDC2, TIMP2, IMPA2, ITGA4, WBP1L, TRIB2, PRNP, TSLP, PCLAF, SLC14A1, ROR1, CTNNAL1, SBSN, RAP2C, PEX26, PRKAR2B, SPOCD1, ANGPTL2, RASGRP3, MARCKS, CEP78, CCNB2, HAND2, PPIP5K1, ABITRAM, PLAC8, MARCHF8, SUCNR1, ASIC1, SORD, MYH3, LRIG3, PKIA, UNC5B, FAM111A, H6PD, ZNF469, ADAM23, NEK3, GPR137B, EOGT, RAB3IL1, IGSF10, CCDC102B, COL15A1, SLC16A14, PRR3, EIF3M, DUSP1, DGKD, SYPL2, PPP1R14A, PYCR1, NANS, RESF1, AASS, NEK5, RASL10B, SGMS1, PAG1, SCUBE2, ARNT2, RDH13, SUPV3L1, CSNK1D, GPN3, HSPG2

Column: NIHMS1003476-supplement-Data_S1.xlsx-MB_specific_markers-Unnamed_0
Caption: critical for the development of the heart and extraembryonic mesoderm (Figures 3B and 3F; **Data S1**)
Genes (450): PAX8, ANXA2, TMEM74B, CD59, NMI, ARHGEF40, LCP1, LINGO1, FBXO6, USP53, LMNA, MT1E, EMX2, RELN, MAP3K7CL, LMO7, EOMES, NDRG2, SNX10, LRRN1, SIK1, EMCN, RNF157, ZNF704, PCDH17, ABLIM3, VGLL3, HAND1, TRAM2, C1QTNF1, EPS8L2, NFIC, HSPB6, TMEM121B, PARP9, NIBAN1, ELFN1, SP140L, CDCA7, SH3RF3, CECR2, NNAT, HLA-G, PSMB9, KCNMA1, ZAP70, COL9A1, CLEC1A, LIN28A, PLSCR5, EPHX2, LAMC3, APOL6, SP6, SHE, DAB2IP, SPTLC3, SPSB4, TRIM71, GDF15, SH2D4A, HRC, APOL2, STARD8, ZNF423, PTPRD, DGKA, NRCAM, SPINK5, CPXM1, KLHL13, TACC1, IGDCC3, EYA1, PDGFA, INAVA, KIF5C, FGD4, SSH3, PODN, TRIB3, GRIK2, TRIM22, SLC66A3, VAV3, CDH12, CACNA1G, IRX3, LPAR2, OSBPL3, FGF10, GREB1, NUP62CL, ITGA11, ERAP2, DIPK1B, OLR1, PDE3A, FLNB, CSRP1, GALNT17, NASP, SERPINE1, LHX1, CRABP1, SLC7A11, CARD16, CBX2, COL2A1, FZD3, NTRK2, BAHCC1, GPRC5C, BEX2, TFAP2A, SERPINB8, ZNF804A, COL8A1, ITGA3, SLC7A3, RET, TCF24, COL26A1, GSDME, DLX1, CD109, SEMA6A, NEXN, CSF1, GADD45B, PLCD3, BGN, TMEM150C, IQGAP2, NRG3, MYLK, ITGA9, ROBO2, TMC8, SNTB1, IFI35, ALDH1L2, MORC4, RFTN1, MAP3K5, THBS4, STING1, DKK3, ANKRD6, OLFM3, NETO1, CAV1, CALCRL, EHD2, FSTL3, BCL2, TMSB15A, CLU, ID2, CEMIP, CACNA2D2, PREX2, FZD6, PDXK, FOXF2, EBF2, FAM174B, FILIP1L, CGN, PSMB8, CD44, VAT1L, CARMIL1, PRKAG2, ADAMTS9, NAV3, CCDC9B, SLIT3, HEY1, MYL9, OSMR, FYCO1, NLGN4X, EDEM1, ARHGAP40, LRRC4C, CERCAM, RNF175, TRDN, CDH3, PDZD4, PRELID3A, SSPN, VWCE, RAPGEF3, MLPH, PLEKHA2, PLVAP, EPHA3, HSPB8, RCAN1, GABRB3, LUZP2, ST6GALNAC3, PPP1R14C, AMPH, MME, ARHGAP28, MBP, ERMAP, RAB11FIP1, TBC1D8B, MSX1, FABP7, PPP1R1B, MYO3A, DLX5, MEOX2, LTBP2, BAALC, HTR1E, CASP4, NCAM2, RADIL, HEG1, DDX60L, KCTD12, ECHDC2, COL12A1, CHGB, CDC50A, MMRN1, BNC2, COCH, CRYM, ADARB1, CPA4, MYO1E, AP1S3, CYYR1, CFH, SYNJ2, KLF9, SALL4, HLA-B, APLNR, NT5E, CPVL, TMEM132C, LMO2, MAFK, TSPAN12, ZNF681, GREB1L, PURG, GLRB, LGALS3BP, GAS6, CCDC150, ANXA4, MYOF, HFM1, TBR1, IGSF3, CRIM1, CLIP4, EXOC3L2, TM4SF1, ADRA2A, MVP, IGLON5, FREM1, MSX2, SFRP2, SYNPO, RFPL2, NBPF3, HMX1, FOXC1, ADAM9, HFE, CDC42EP3, POLE, MTCL1, ERRFI1, KCP, NAP1L2, PPM1H, KCNA6, STC2, STXBP6, PMEL, RAB11FIP5, DOCK9, SLC16A3, IL17RD, FGD5, APOL1, CAVIN1, AR, CLEC1B, SLC7A5, IL10RB, MSI1, DPP4, MFSD6, ITM2A, NNMT, ELF4, NABP1, TRAIP, CDH20, NUDT10, PRTG, ANXA11, IL20RB, BCAS4, SDC4, TMEFF1, ATL3, TCEAL5, SLC6A15, FABP9, ELMO1, CNTNAP2, SH2D3C, FHL2, CNTFR, SEMA3F, RAI2, LGI2, SHD, ME1, NACC2, CASP1, EPSTI1, CAV2, COL6A6, PRRT4, EPB41L3, ZIC2, CACNG4, PLAC8, EFEMP1, SPARCL1, DPP10, ARPP21, CD55, HMCN1, RCOR2, UHMK1, GPRC5A, F3, MARK1, ID1, SH3BP4, FBN3, CXCR4, EDARADD, SP100, SGMS2, GLIS3, GLIPR1, SCML2, RWDD2B, EGFLAM, ID4, THBS1, FOS, IGFBP5, CTSV, IER5, GREM1, HUNK, SHISA6, BEX1, CHTF18, COL23A1, SYNC, ADGRF5, PALD1, CBR3, SLC27A6, SLC35C1, DUSP18, TPM2, RGS10, COPZ2, ALDH3B1, LAYN, AUTS2, BMP5, ANO1, NDNF, EPB41L4A, BHLHE40, CTSB, TAFA2, ANXA1, LRRTM4, RALYL, CEBPB, LATS2, ELL2, BDNF, HERC5, SLC41A2, RASGRP1, FREM2, MAFB, CTTNBP2, PDLIM3, TBC1D2, GPC3, TIMP2, ATP8A1, MCF2L, PLXNA4, MSRB3, MAPK10, ARHGAP23, HTATIP2, MYCN, UCHL1, MPPED2, PRRX1, TAGLN, SELENOM, GBP2, JCAD, SFXN3, SMIM10, ZBTB38, CLEC2B, CDKN2A, TSPAN7, WDR47, ADAMTSL4, SLC12A8, HOMER2, NIPAL3, TAP1, PALM2AKAP2, GBP1, NR6A1, FBLN5, BMP7, LGALS1, ELN, TRNP1

Column: NIHMS1003476-supplement-Data_S1.xlsx-MB_specific_markers-GENE_NAME
Caption: critical for the development of the heart and extraembryonic mesoderm (Figures 3B and 3F; **Data S1**)
Genes (444): SYNJ2, CDH12, POLE, ERRFI1, CEBPB, GREB1L, HOMER2, EMX2, CLEC1A, SPINK5, ITGA11, RNF175, TRDN, ID2, IFI35, F3, TBC1D2, LIN28A, FOXC1, GREB1, SNX10, WDR47, TMEM121B, RALYL, LGALS1, ROBO2, ADAMTSL4, MORC4, SLC7A11, LUZP2, PMEL, TSPAN7, RELN, CRYM, SSPN, ZBTB38, SERPINE1, TAFA2, NMI, CXCR4, SFRP2, PDGFA, ANXA2, ADAMTS9, EBF2, COL2A1, SLC7A5, MSRB3, TMEM150C, MME, GBP2, CHTF18, CTTNBP2, ALDH3B1, ECHDC2, NEXN, CAV2, MSX2, PDLIM3, IL20RB, PALD1, IQGAP2, HLA-G, NACC2, ID1, PRRX1, DIPK1B, NDNF, SNTB1, IGLON5, STING1, SFXN3, PLAC8, APLNR, FAM174B, MAFB, EPB41L3, PPP1R1B, FGF10, USP53, TMEM74B, EPB41L4A, RNF157, FZD6, FOS, ITGA9, CACNG4, GABRB3, COL12A1, ATP8A1, BMP5, EDARADD, CRABP1, FOXF2, CARD16, BEX2, ABLIM3, MCF2L, COL6A6, HLA-B, COCH, UHMK1, LAYN, CARMIL1, ST6GALNAC3, RADIL, TFAP2A, MEOX2, MYLK, TACC1, SP100, PLXNA4, TPM2, SPSB4, LCP1, LRRC4C, BMP7, CDH3, HAND1, PCDH17, DAB2IP, BAALC, BCAS4, FREM2, OSMR, BNC2, NABP1, CECR2, NFIC, SH3RF3, RAB11FIP5, LTBP2, COL8A1, LMO2, RCOR2, THBS4, RCAN1, MYOF, SLC16A3, ANXA11, KCTD12, CRIM1, ARPP21, ANO1, NNAT, CYYR1, SEMA3F, SHISA6, CAVIN1, ELL2, GSDME, HEY1, NUP62CL, VWCE, PRKAG2, SELENOM, CEMIP, RFTN1, FABP9, PLCD3, MTCL1, NTRK2, SGMS2, CASP1, LMO7, TSPAN12, SLC41A2, ZAP70, EPS8L2, SH3BP4, APOL1, ZNF704, CFH, CBX2, NNMT, OLFM3, CNTFR, SHD, ZNF681, TBC1D8B, PALM2AKAP2, SP6, COPZ2, SHE, TMC8, CDC42EP3, TMSB15A, SDC4, ZNF423, CDH20, GPC3, ELF4, ARHGAP23, CNTNAP2, VAV3, DKK3, ARHGAP28, SPARCL1, ATL3, HSPB8, FZD3, HFM1, CD59, DLX1, CLEC2B, MAPK10, OSBPL3, GBP1, RWDD2B, PPM1H, NDRG2, ARHGEF40, SMIM10, MYO3A, MYCN, PRRT4, IL10RB, MFSD6, SIK1, NAP1L2, FSTL3, FBN3, LPAR2, MSX1, GRIK2, ID4, SP140L, SYNPO, ALDH1L2, DOCK9, LRRN1, GLRB, ZNF804A, CCDC150, SALL4, EPSTI1, OLR1, CLEC1B, KLF9, ELFN1, PRELID3A, NRCAM, STC2, C1QTNF1, CPVL, ERAP2, TRIM71, NETO1, FLNB, HRC, SYNC, TMEM132C, NIBAN1, HTATIP2, PDXK, ANKRD6, DUSP18, KCNMA1, CD44, EMCN, MSI1, CERCAM, GREM1, PDZD4, FYCO1, PLSCR5, NAV3, CSF1, PLVAP, SLC27A6, LAMC3, FHL2, ME1, SLC35C1, EYA1, TBR1, NT5E, PODN, PURG, CACNA1G, ANXA4, CDC50A, HERC5, IGSF3, IRX3, AMPH, MPPED2, EFEMP1, STARD8, TM4SF1, AR, DLX5, TRIM22, VAT1L, TRNP1, MBP, CAV1, FGD5, SPTLC3, HSPB6, VGLL3, IGDCC3, EPHX2, LINGO1, SLIT3, CGN, TMEFF1, CPXM1, DPP10, PAX8, FBXO6, PREX2, DDX60L, IL17RD, ERMAP, TAP1, GADD45B, CD55, HFE, PARP9, TRIB3, PSMB9, CLU, MARK1, STXBP6, CDKN2A, GAS6, ARHGAP40, HEG1, GPRC5A, SH2D3C, NCAM2, KIF5C, TAGLN, FILIP1L, RAB11FIP1, RASGRP1, GDF15, CDCA7, SERPINB8, SSH3, ADARB1, AP1S3, TCEAL5, EOMES, SH2D4A, LHX1, NLGN4X, PRTG, LMNA, CTSB, LRRTM4, RGS10, JCAD, HTR1E, MVP, AUTS2, TIMP2, CPA4, LGI2, NIPAL3, TRAM2, FBLN5, MLPH, ITGA3, SEMA6A, CACNA2D2, EHD2, LGALS3BP, BDNF, APOL6, EPHA3, TCF24, SLC7A3, RAI2, CD109, RAPGEF3, NBPF3, ADRA2A, MAFK, FREM1, PSMB8, BCL2, RFPL2, APOL2, MYO1E, DPP4, CSRP1, UCHL1, LATS2, HUNK, FABP7, CBR3, CASP4, COL23A1, MAP3K5, NRG3, NUDT10, HMX1, ELN, PDE3A, MMRN1, KCNA6, EXOC3L2, SLC66A3, CALCRL, MT1E, COL26A1, IGFBP5, GLIS3, NASP, DGKA, EGFLAM, ELMO1, SLC12A8, SCML2, COL9A1, ZIC2, BGN, RET, TRAIP, FGD4, GALNT17, PLEKHA2, EDEM1, GPRC5C, ADGRF5, BHLHE40, ANXA1, BEX1, THBS1, NR6A1, CHGB, IER5, HMCN1, ADAM9, MYL9, KLHL13, SLC6A15, GLIPR1, PPP1R14C, PTPRD, CLIP4, ITM2A

Column: NIHMS1003476-supplement-Data_S3.xlsx-All-Unnamed_0
Caption: whereas expression of GRIA1 and MAMDC2 genes distinguished MSCs from imPCs and imSMCs (see **Data S3**)
Genes (835): G6PD, PRNP, MYH11, SQSTM1, CXCL6, VEGFC, IGFBP6, IL7R, PLEKHA2, TMEM52B, PERP, TGOLN2, PITX2, PHTF2, AKR1C3, PMP22, SERPINB7, CAV2, DCLK2, DSC3, SSTR1, SMURF2, MAMDC2, PLA2R1, DSTN, TXNDC5, ASNS, GLIPR1, SMIM3, SH3BGRL2, SLC38A1, FGF7, RARB, LIF, SRPX, PDE4DIP, NUPR1, CLDN11, MAP1A, COXFA4L3, SERPINB2, CARS1, PDGFRB, CD109, CDC42EP3, MXRA7, ERRFI1, CTSZ, STC1, DYNLT3, CLU, C12orf75, ESYT2, LMAN1, LAMC1, MAP1B, NDRG1, ADAM12, RRM2B, DCAF6, NMI, ACSL4, SBDS, KBTBD8, MMP1, MYOCD, PLAC8, DNAJC21, FUCA2, CTSH, CCDC85A, CFL2, ATP2B4, TNFAIP8, ARMC9, ACTN4, EDNRA, PTGDS, CTSB, RND3, C1S, TMBIM1, BHLHE40, BCO2, GULP1, CASP1, LITAF, PARM1, EMP1, KLF9, RAC2, TLR4, COMT, FAM3C, C1R, LARP6, RASL11A, TIMP2, FNDC3B, PKIG, PALLD, PVR, HPCAL1, NUDT4B, ASPH, PLOD3, NALCN, CCPG1, TSC22D3, CXCL3, SPON2, ARLN, C1orf198, SLC16A3, NETO2, CPT1A, NDUFAF2, CRIM1, A4GALT, CTHRC1, SH2D4A, MYL6, S100A16, TMSB4X, ANO4, GJA1, LRRC8A, RFTN1, FOSL1, KRT19, PXYLP1, PAPSS2, SYNC, EHBP1, FAM114A1, IFI6, ALDH1A1, CASP4, AKR1C1, CES1, FADS3, RTCA, SLC7A11, CORO1C, ARL4D, SLC7A5, NEDD4, SYNPO2, GCLM, TP53I3, DEGS1, MME, ITGB1, TNFRSF21, SH3BP4, MMP14, NR2F1, ME1, CNN1, SPCS3, RGS10, CTPS1, SPEG, LAMA2, S100A10, CREB3L1, KLHL5, PDLIM1, BTC, MYL12A, ERAP2, HIF1A, PAPLN, TCEAL3, NIPAL3, SERPINE2, SLC6A15, FBLN5, SPTLC3, ASAH1, ABHD4, RAB27B, GLRX, HLA-B, VIM, ICAM1, SRPX2, EIF6, CHPF, NABP1, AHR, RAB12, CD151, MSMO1, SLC25A4, KLHL29, ACTR3, FLNC, RGS2, B3GNT2, PRKAG2, VWA5A, ANGPTL2, MGARP, CRYAB, STXBP6, KDELR2, LEPR, TAP1, COTL1, ACO1, PLAAT3, ARPC5, DMD, CXCL2, P4HA2, TAGLN, RCN3, BST2, TUBB6, PSMB8, FAM89A, DDAH1, OSTM1, NPNT, FSTL1, FSTL5, STC2, PDGFRL, BPGM, CCND1, TAF13, OSBPL10, ALDH1A3, UCHL1, EZR, TNFRSF10D, IL18R1, EHD2, F2R, SLC12A8, ITGA6, CD24, MAP3K7CL, HLA-E, LBH, GFPT2, PLAU, PSAP, PDE5A, IL32, TGFBI, CRISPLD2, DCN, CFI, MYL12B, CERS2, NOMO2, AXL, GAS6, HSPB8, TPM1, CAST, MYH9, NFE2L2, TCEAL4, TNS1, KRT18, P4HA1, GADD45B, RTN4, HBEGF, PPP1R21, COL1A1, GPC1, CSRP1, C3, TIMP1, KCNK6, ANKRD1, RAMP1, GDF15, CPZ, TWSG1, VSIR, FLNA, SAV1, CD274, AMIGO2, MANBA, COL5A1, PTPRM, ITPRIPL2, PRSS35, CAPG, OSR2, CLDN1, TMEM158, TUBA1C, ADCY9, PRRG1, USP53, TSLP, FKBP5, ALCAM, AVEN, MSC, SMIM14, ITGA1, TUBA4A, PDGFC, SLC35F5, MYO1E, SORT1, COL8A1, FAP, TXNIP, FHL1, VAT1L, SLC39A6, SMIM10, NIBAN2, TPP1, SERPINB8, PODN, PTX3, COL11A1, GBP2, CNIH3, CALCOCO1, APOL2, BAG2, FLNB, LAMB1, HBD, IFITM2, CLEC2B, ITGA5, SUCNR1, MAGEA12, CDCP1, HSD11B1, DCBLD2, TMEM43, MTHFD2, NACC2, EFEMP1, SPSB1, FEZ1, SELENOM, SLC39A14, TRAM2, CAVIN1, CSGALNACT2, DHRS7, IRAK1, TGM2, PLIN2, MEIS1, UACA, AHNAK, S100A6, RAB11FIP1, MFSD1, NEXN, AK5, RIN2, ATP6V0E1, CPD, LRP11, KRT8, SLC30A1, TM7SF3, HEXB, THBS1, STX12, CHI3L1, RPS27L, CEMIP2, SCP2, B4GALT1, ITGA11, APOL1, TOMM7, F2RL2, STAT1, RAB3GAP1, ANXA2, CD82, RCAN1, CD46, LACTB, DKK3, HSPB1, STMN2, ABCC4, MCFD2, SP100, PPP1R14A, GDPD5, ALDH1B1, PLP2, PLN, LAMB2, CCN2, RNF103, OPN3, PSMB9, LIMCH1, IGF1, ECM1, SH3D19, SH3BGRL3, PTS, GALNT2, MAOA, RAB23, LATS2, IL1B, ANXA5, MFSD6, TAX1BP3, TBC1D2, MAP3K5, MGP, RRAS, KIF1C, CD9, MSRB3, CDC37L1, DAB2, LAYN, SLC40A1, UGCG, STK38L, ADI1, ACSL1, ALDOA, CYBRD1, ARPC1B, BNIP3, GPNMB, TRPV2, PDZRN3, NEDD9, DEPP1, STBD1, COL6A1, NPC1, G0S2, CCN1, FRMD6, KCNMA1, TNFSF4, SCN9A, FHL2, GREM1, SAA1, BCL2L1, BDNF, TSPO, OTULINL, TM4SF1, TRIM22, TXNRD1, CCDC80, LRCH2, F3, STON1, MICA, HLA-C, RHOQ, TNFRSF12A, IL6, SLFN11, INHBA, NIBAN1, PRSS23, OLR1, TUBB3, DMPK, TACC1, DPP4, CPE, CLSTN1, GBE1, GNG10, NFE2L1, USO1, THBS2, TMT1A, LGALS3, JAZF1, DDIT4, LAMA3, CD55, MT1E, ISCU, FKBP9, GABARAPL1, FBXO32, BCAT1, DUSP3, ERMP1, ADAM9, GEM, EXT1, HSPB3, MGLL, ERLEC1, HSD17B6, SERINC3, FST, UGP2, DES, HSPA2, KDELR3, NOG, PPP1CB, FZD6, SYNGR2, MPG, ARL4A, ISG15, TRPA1, ARHGEF3, DDR1, ACTN1, ZMAT3, ADARB1, TNNT2, LRRC59, PYGL, COL15A1, DNAJB4, TCEAL1, CFH, TAP2, DHRS3, WDR1, EDEM1, PXDC1, FRZB, H1-2, CHIC2, CD44, TTLL6, POSTN, STOM, HEG1, CYP51A1, RHOBTB1, MOSPD1, MT2A, RGS4, KCNS3, ANXA1, H2AC6, CSTB, TFPI2, WNT2, KYNU, LIMS2, COL4A2, TRNP1, ANTXR1, SDC4, TMEM132B, ACTA2, CDKN2B, PHLDA2, SLC2A12, COPZ2, GBP1, CALCOCO2, GRIA1, C1QTNF7, SERPINE1, YPEL5, LGALS3BP, CNN3, GSN, KLF6, MAP1LC3B, TPD52L1, CERCAM, NNMT, CDKN1A, DUSP10, PLCD3, MFGE8, APOBEC3C, PLOD2, PLAUR, LMO7, TAGLN2, BCL2L13, METRNL, CLIP1, TAPBP, RGS1, DNAJB2, TNFSF11, NCAM2, CCL20, CD59, LMOD1, WNT5A, MYLK, JUN, GUCY1A1, RFLNA, LRP1, INMT, NFIX, ATP2C1, MYO1C, TMSB10, IMPA2, TUBB2A, ATL3, DPYSL3, PPP1R3C, ARHGAP18, B2M, MBNL2, EFHD2, IRAG1, ITGB5, L1CAM, MYOF, FOSL2, LASP1, NAMPT, ST3GAL5, MLPH, CXCL8, CAV1, OPTN, ABLIM3, GPRC5B, TNIP1, OXTR, SEMA3C, IGFBP5, PINK1, PLS3, GLS, TNS3, STARD4, GPRC5A, COL1A2, CLIC4, SSR3, QSOX1, MGAT5, ERICH5, LMCD1, IGFBP7, CARD16, AP2M1, CSAG1, SYPL1, VKORC1, TPM2, COPS8, ADM, PFKP, SPECC1, GASK1B, DDIT3, ARRDC4, MBNL1, SQOR, LTBP2, MGST1, GSDME, HTATIP2, SFRP1, ARID5B, OSMR, FIBIN, GSTO1, HSPA5, DST, PPP1R3B, RIPK2, STK17B, ANKRD13A, CST3, HTR2B, GFPT1, MET, TVP23B, CCDC50, PPP1R12B, CYP2U1, MICAL2, LDHA, TRIM63, ITGA3, CADPS2, STING1, SGK1, LGALS1, COBLL1, NPR3, PEA15, RHOB, EMP3, CXCL5, FYCO1, GPX8, HACD1, VGLL3, SLMAP, ALDH1L2, LOX, NQO1, NIPAL4, PIP4K2A, DCBLD1, A2M, VCAM1, TNFRSF10B, CSF1, ANXA11, LIMA1, BAG3, CAB39, OGFRL1, MYO10, ALDH3B1, MCTP2, IL1R1, FTL, SCG2, LRP4, TMEM47, ALKAL1, HSPB6, RALBP1, RAI14, TGFBR2, SFXN3, ANXA4, ITGA2, ITGA4, SYNM, NPY, TXN, COL14A1, MYDGF, MVP, EDN1, TPM4, YIPF4, IER5, HK2, RCN1, DIO2, FAM177A1, SLC20A1, PAPPA, TCEA3, SP140L, CXCL1, CAP1, CCDC9B, ACTG2, LMNA, FILIP1L, CLIP4, LIPG, ACOT9, LAMB3, PRDX6, PTGER2, CEMIP, SHISA5, ADAMTS1, PALM2AKAP2, CTSL, TMEM200A, AREG, ARF6, CALD1, CD69, NT5E, SGMS2, GADD45A, LDLR, REXO2, HSD17B2, PLPP4, SPARC, COL12A1, PLAAT4, ENPP1, MYL9, OXCT1, WARS1, MICOS10-NBL1, TRAM1, HLA-F, UAP1, COL4A1, KIF13A, PDCD1LG2, EBNA1BP2, PROCR, ARL4C, TMEM9B, ARPC2, NTM, ELL2, CAPN2, PBXIP1, MAP3K20, CCN4, PIK3IP1, BMP4, SLC9D1, NCEH1, FSTL3, EPAS1, ARHGAP22, CPA4, CDC50A, CSRP2, MBP, CSAG2, TM2D1, LRRFIP1, SOD2

Column: NIHMS1003476-supplement-Data_S3.xlsx-SMC_markers_any_maturity-Unnamed_0
Caption: whereas expression of GRIA1 and MAMDC2 genes distinguished MSCs from imPCs and imSMCs (see **Data S3**)
Genes (69): LARP6, DDR1, YPEL5, SGK1, BPGM, PTPRM, ADAMTS1, DUSP10, RNF103, MGARP, PLAAT3, CD55, CRYAB, SPSB1, CEMIP, STING1, APOL1, LTBP2, RHOQ, DYNLT3, SORT1, TBC1D2, TMEM47, CCPG1, PODN, NIBAN1, ITPRIPL2, PIK3IP1, ATP6V0E1, BNIP3, MAP3K20, JAZF1, CPZ, COL11A1, HTR2B, LRCH2, PLIN2, SEMA3C, SYNM, SGMS2, ASAH1, VGLL3, FSTL3, TMBIM1, PALLD, GPRC5B, LIMS2, WNT2, SLC35F5, DCAF6, SLC12A8, PPP1R3C, ANTXR1, MFGE8, STON1, MFSD6, RALBP1, CALCOCO1, KCNS3, ARL4C, DNAJB2, CALD1, LAYN, BHLHE40, HSD17B2, ADARB1, FAM177A1, TCEAL4, TNS3

Column: NIHMS1003476-supplement-Data_S3.xlsx-imSMC-Unnamed_0
Caption: whereas expression of GRIA1 and MAMDC2 genes distinguished MSCs from imPCs and imSMCs (see **Data S3**)
Genes (79): ARL4A, CALCOCO2, F2RL2, IGF1, RASL11A, NIPAL4, CHIC2, MBNL2, CARS1, MICOS10-NBL1, IL18R1, PDGFC, TM2D1, CCDC50, DEGS1, LAMB1, OSBPL10, TSLP, ITGA4, GFPT1, NEDD9, ADI1, STXBP6, SLFN11, MANBA, TTLL6, ANO4, PXYLP1, RGS2, GULP1, PDZRN3, PTGER2, FAM89A, ALDH3B1, TCEAL3, COPS8, PRRG1, ISCU, CSF1, UGP2, ZMAT3, SUCNR1, PLPP4, RGS4, FKBP5, PLAAT4, STMN2, TAX1BP3, FAM3C, INMT, LBH, PPP1CB, TVP23B, CPT1A, RARB, TLR4, OTULINL, CCN2, YIPF4, RIN2, PIP4K2A, NALCN, ERLEC1, DIO2, COL15A1, NETO2, SMIM3, SH3BGRL2, MAP3K5, SLC2A12, NFE2L2, NUDT4B, MYO10, TMEM9B, CSGALNACT2, NMI, DNAJC21, RAB12, BMP4

Column: NIHMS1003476-supplement-Data_S3.xlsx-mSMC-Unnamed_0
Caption: whereas expression of GRIA1 and MAMDC2 genes distinguished MSCs from imPCs and imSMCs (see **Data S3**)
Genes (177): FOSL2, KIF1C, KIF13A, FEZ1, FLNA, CLIP1, SCN9A, ADAM12, ENPP1, TRIM63, DDAH1, SPEG, CAB39, RAB3GAP1, HSPB8, MYH11, FLNC, CYP2U1, TUBA4A, PPP1R12B, FSTL1, COL4A2, BAG2, ADCY9, SSTR1, CFL2, KLHL29, DAB2, REXO2, PPP1R3B, MYL6, NPC1, COXFA4L3, ALDH1B1, TNS1, PLEKHA2, MAP1B, HSPB3, SYNPO2, ISG15, SLC30A1, SLMAP, B2M, GEM, ABHD4, GCLM, MET, PBXIP1, B3GNT2, HSD17B6, LAMC1, PLCD3, FADS3, TP53I3, DPYSL3, GLS, CHI3L1, DCLK2, GNG10, GADD45A, STX12, NFIX, CADPS2, TCEAL1, AMIGO2, NDRG1, NFE2L1, ARPC2, LRRC8A, PLOD2, GDPD5, HBD, SAV1, OSTM1, SPARC, A4GALT, CTPS1, MAP1LC3B, OPN3, ERICH5, SLC25A4, CPD, H1-2, ARRDC4, PPP1R21, RAB23, CD24, RAMP1, NIPAL3, CLSTN1, FTL, BCL2L13, AP2M1, VSIR, PLN, CDC37L1, LATS2, SBDS, STAT1, LAMA3, CHPF, DEPP1, SPECC1, CES1, TPM4, AKR1C1, SYPL1, PPP1R14A, KCNK6, PSAP, TNFAIP8, ALKAL1, ARID5B, SLC38A1, ESYT2, AVEN, LASP1, LAMB2, ATP2B4, LACTB, PXDC1, STK38L, CLIC4, BTC, COBLL1, METRNL, ACSL1, ANGPTL2, MGP, IFI6, HK2, PINK1, BAG3, CERS2, LITAF, CCDC9B, PKIG, DMPK, HLA-F, LRRFIP1, BST2, PLA2R1, OPTN, RHOB, DDIT3, CSAG2, MYOCD, TPD52L1, ITGA1, ARLN, ANKRD13A, FBXO32, FYCO1, KBTBD8, IRAG1, LRP1, GADD45B, AKR1C3, ANXA11, HACD1, IRAK1, KLHL5, APOL2, SPCS3, PDGFRB, MSC, A2M, NACC2, PYGL, IMPA2, HLA-E, STBD1, MBNL1, DUSP3, ARL4D, MYO1C, CORO1C

Column: NIHMS1003476-supplement-Data_S3.xlsx-imPC-Unnamed_0
Caption: whereas expression of GRIA1 and MAMDC2 genes distinguished MSCs from imPCs and imSMCs (see **Data S3**)
Genes (8): EDN1, GALNT2, FAM114A1, TMSB4X, PDGFRL, RCN1, FSTL5, TNFSF11

Column: NIHMS1003476-supplement-Data_S3.xlsx-PC1-Unnamed_0
Caption: whereas expression of GRIA1 and MAMDC2 genes distinguished MSCs from imPCs and imSMCs (see **Data S3**)
Genes (55): IL6, SERPINB2, CXCL3, HSPA5, LMAN1, SLC39A14, HBEGF, RAC2, GFPT2, ALDOA, SAA1, CXCL5, EIF6, KYNU, UGCG, QSOX1, PTS, LIF, IER5, EBNA1BP2, IL1B, NAMPT, LAMB3, RIPK2, OXCT1, RFLNA, LRRC59, C3, TNIP1, G6PD, NCEH1, CXCL2, UAP1, ITGA2, DCBLD1, CD69, CD274, MICAL2, ITGA5, VEGFC, NEDD4, ATP2C1, FST, PSMB9, TNFRSF10B, TAP2, CCN1, ACOT9, RTCA, HSD11B1, NDUFAF2, FRMD6, CEMIP2, ACSL4, CCL20

Column: NIHMS1003476-supplement-Data_S3.xlsx-PC2-Unnamed_0
Caption: whereas expression of GRIA1 and MAMDC2 genes distinguished MSCs from imPCs and imSMCs (see **Data S3**)
Genes (30): NPR3, EDNRA, TMT1A, PAPLN, COL1A2, SLC39A6, POSTN, COL14A1, KDELR2, CCDC85A, CPE, SPTLC3, STARD4, TMEM52B, DMD, FRZB, P4HA1, OSR2, GJA1, PTGDS, FKBP9, LIMCH1, C1QTNF7, ASNS, LRP4, SLC9D1, GUCY1A1, RHOBTB1, GPX8, COL6A1
